Paper: PMC2174624
Source: Rummagene, which extracts columns of genes from supplementary tables. Genes are given as human symbols even where the study used another organism, and not in the table's order.

Column: msb4100189.nxml--Human_orthorlog
Caption: genes shortened the lifespan significantly (log-rank test, P-value<0.01 for both repeated experiments, Figure 2B; **Table II**)  Significance of changes in C. elegans lifespan upon RNAi knockdown of testing and control genesGNASSP3MAPK1TBPPOLABUB3CDC20TCEB3PAK3NCBP2HDAC10MOCS2KIAA1008ACBD3HIST2H2BEACHE
Genes (16): ACBD3 ACHE BUB3 CDC20 DIS3 ELOA GNAS H2BC21 HDAC10 MAPK1 MOCS2 NCBP2 PAK3 POLA1 SP3 TBP
